Paper: PMC3653749
Gene lists read by software from the paper's tables and supplementary files (Rummagene). Names were converted to human gene symbols, whatever the organism studied; row order is not kept.

Column: 1752-0509-7-10-S6.csv--Input; 1752-0509-7-10-S6.csv--Gene_Symbol; 1752-0509-7-10.nxml--Node_name
Caption: profiles for molecules after up- and down-regulation of CRKL. In both scenarios, the majority (~7**6**)  Additional File 6Summary table of molecules. Summary of aliases, function and ontology (as described by GeneCard [31]) for molecules in Table 1  Click here for file
Genes (6): ABL1 CRKL PXN RAP1B RAPGEF1 RHOQ

Column: 1752-0509-7-10-S4.pdf-0-Unnamed_1
Caption: number of less consistent more scattered profiles (see Additional File 3 and Additional File **4**)  Additional File 4Mean expression level of network molecules for CRKL up-regulated. Simulated change in expression levels of a sample of molecules connected to CRKL, for high starting levels of CRKL (CRKL excluded). Sample chosen to display every 10th molecule, sorted by expression level at time t = 20  Click here for file
Genes (15): ABL1 FGF1 FN1 HCST IRAK1 LEFTY2 PTPN6 PXN RAP1B RAPGEF1 RHOQ SH2D1A TLR5 TRAF3 VEGFC

Column: 1752-0509-7-10-S3.pdf-0-Unnamed_1
Caption: points and a small number of less consistent more scattered profiles (see Additional File **3**)  Additional File 3Mean expression level of network molecules for CRKL down-regulated. Simulated change in expression levels of a sample of molecules connected to CRKL, for low starting levels of CRKL (CRKL excluded). Sample chosen to display every 10th molecule, sorted by expression level at time t = 20  Click here for file
Genes (13): ABL1 CAV1 FN1 IGF1R IRAK1 IRAK3 NRAS PXN RAP1B RAPGEF1 RHOQ TBK1 TXK
